Paper: PMC9450342
Source: Rummagene, which extracts columns of genes from supplementary tables. Genes are given as human symbols even where the study used another organism, and not in the table's order.

Column: 12920_2022_1348_MOESM4_ESM.xlsx-Sheet1-APOBEC3B
Caption: SNPEff impact ratings of “HIGH”, “MODERATE”, or “LOW” in tumor suppressor genes (Additional file **4**)  Additional file 4. Tumor suppressor genes for which nonsense SNVs and SNPEff impact ratings of “HIGH”, “MODERATE”, or “LOW” variants are excluded from CDS counts
Genes (312): PTEN CBFA2T3 FOXO1 RNF43 SMAD2 CHEK2 ARHGEF10 RAD51B CDH11 TCF3 XPC SDHB CDKN1A BCL10 EXT1 BARD1 TERT STK11 GATA1 PHOX2B RHOA BAX SOCS1 MSH2 SMARCB1 POLQ BRCA1 ASXL1 FOXL2 GPC3 MAP2K4 FANCD2 BRIP1 CDKN1B TET2 ID3 FUS ERCC3 FANCG HOXA9 CTCF EP300 BCL11B CLTCL1 BCORL1 TP63 CAMTA1 CBL ETV6 YWHAE CDC73 NF2 ELF3 NBN RUNX1 RFWD3 ERBB4 STAG2 RUNX1T1 EXT2 BCL9L CASP9 PRKAR1A WIF1 PPP6C DDX3X IKZF1 MUTYH CARS1 FES DICER1 FAT4 FEN1 CBLB DNMT3A SIRPA NTHL1 CNOT3 CPEB3 MGMT NTRK1 RPL5 TSC1 SUZ12 PTPRC ARID2 MAX IRF4 EPAS1 ESR1 TBX3 BAZ1A BRCA2 SETD2 TSC2 ZNF331 PML CNBP CUL3 MAP3K1 TPM3 NKX2-1 UBR5 BAP1 FH ELF4 FANCE RBM10 CSMD3 KAT6B CDKN2C TRAF7 CASP3 PTPN13 FANCF HOXA11 ZNRF3 GRIN2A NOTCH1 CDX2 CCDC6 NCOA4 ARNT ZRSR2 RMI2 WNK2 LRIG3 PTPRD SMARCA4 SBDS IRS4 KDM6A RSPO2 FBLN2 ARHGEF10L CREBBP MRTFA KNL1 NDRG1 MEN1 ATM CUX1 PAX5 GPC5 CDKN2A SMARCE1 TNFRSF14 NF1 BTG1 PTPN6 CBFB LARP4B RPL10 SFPQ FANCC PTK6 ATR MSH6 SMC1A ZMYM3 CEBPA NRG1 SFRP4 PTCH1 RAD21 ATP1A1 PMS2 PRF1 CDH1 PALB2 POLE NFE2L2 CIC DDB2 KMT2C VHL MLF1 DNM2 CBLC GATA3 MLH1 PPARG MYH9 TNFAIP3 DDX10 TBL1XR1 NCOR1 PER1 ETNK1 NFKB2 CLTC BTK FBXO11 USP44 SH2B3 FBXW7 N4BP2 MAP3K13 QKI CCNC B2M CYLD FOXO4 IGF2BP2 PABPC1 TET1 KLF4 FLCN FAS ROBO2 FHIT XPA MED12 FANCA ZBTB16 KDM5C TMEM127 PPP2R1A NOTCH2 NCOR2 RANBP2 CDK12 APC PBRM1 CREB3L1 CDH10 TGFBR2 ZFHX3 EIF3E RAD17 FAT1 TP53 RHOH BLM DAXX STAG1 BUB1B NAB2 CHD2 CCNB1IP1 CNTNAP2 PATZ1 RPL22 SMAD3 BMPR1A POT1 LRP1B AXIN2 POLG EED PIK3R1 LEPROTL1 EBF1 SDHC ERCC2 EPS15 SMARCD1 SPOP CIITA POLD1 PRDM2 WT1 ARHGAP26 RB1 SOX21 KMT2D SPEN AMER1 KEAP1 ATP2B3 JAK1 CD274 PTPRB BCOR WRN PTPRK EZH2 TENT5C AXIN1 FOXO3 STAT5B TRIM24 TRIM33 NFKBIE CASP8 ARHGEF12 SETD1B ATRX BIRC3 PTPRT ERCC4 RECQL4 SDHAF2 SLC34A2 PHF6 SDHA ABI1 PRDM1 ASXL2 HNF1A ARID1A SMAD4 ARID1B KLF6 ELL ACVR2A SDHD LZTR1 LEF1 ERCC5 DROSHA SUFU

Column: 12920_2022_1348_MOESM3_ESM.xlsx-Sheet1-ABL1
Caption: variants is limited to the CDS of a set of cancer genes (Additional file **3**)  Additional file 3. Cancer genes for which the CDS variant count is limited to
Genes (321): SDC4 SYK KLHL6 SNCAIP ATM SMARCB1 RNF43 HDAC1 CTNNA1 DNMT3A GNA11 NKX2-1 PTCH1 EPHB1 BCL6 BCL2L1 NUTM1 H3-3A LTK CDK6 CDKN1A MPL BCL2 KIT RSPO2 GABRA6 MYCN NBN ROS1 MDM4 ETV4 INPP4B PRKAR1A HNF1A AXIN1 NRAS PRKN AMER1 TYRO3 MYD88 STAG2 RAF1 PRKCI CCNE1 TP53 TNFAIP3 CREBBP RBM10 PTPN11 FGF12 KEAP1 SMARCA4 PPP2R2A SPOP GID4 FGFR1 EP300 CCND2 FGFR3 MET NFE2L2 CTNNB1 JAK1 BAP1 FOXL2 P2RY8 MRE11 ERBB3 TENT5C MEF2B NTRK3 PIM1 DOT1L APC DDR2 REL MYC POLE NF1 RAD51C CDC73 CHEK1 PBRM1 PALB2 PARP2 PDCD1 SDHD BCL2L2 KRAS MITF KDR AURKB MAP2K4 ID3 CBFB IRF4 TBX3 EPHA3 BCR SGK1 CCND1 PTEN MAP3K1 NSD2 PIK3R1 SMAD2 CD22 BARD1 NOTCH2 CCND3 BCOR PARP3 MTOR FLT3 GNAQ ACVR1B EZR BTG1 PDGFRA EGFR HRAS MED12 SF3B1 SOX9 MYCL ESR1 SMO CDH1 MKNK1 CSF3R FANCA BRIP1 RAD51B MUTYH SMAD4 FGF14 NSD3 CD79A MSH2 JAK3 KEL BRAF SETD2 EWSR1 CTCF RARA IRS2 IGF1R PPP2R1A ARFRP1 TIPARP FH KDM6A FUBP1 FGF19 CDKN2A BRCA1 ALK SOCS1 DIS3 NFKBIA NPM1 CD274 FGFR2 PTPRO AKT1 CXCR4 CD70 PDK1 SDHB U2AF1 GNA13 FGF10 FLCN FLT1 BRCA2 NOTCH3 FGF6 MTAP TSC2 VEGFA TMPRSS2 MAP3K13 AXL ARID1A TSC1 FANCL SDHC ATRX TET2 STAT3 FANCG KDM5C RICTOR CD74 SPEN MAPK1 BRD4 ALOX12B TGFBR2 HSD3B1 NOTCH1 AKT3 CYP17A1 VHL QKI FGF3 RAD52 WT1 ZNF703 RAD54L PIK3CB CDK4 STK11 GATA4 ERRFI1 GRM3 TEK DDR1 MAP2K1 HGF NTRK1 CDK8 JUN XPO1 MERTK ATR CEBPA RAC1 CUL3 CDKN1B ZNF217 SUFU GATA3 MAP2K2 EMSY CDK12 TERT DAXX PIK3C2G MAF RPTOR EZH2 IKZF1 ETV6 BTG2 EED LYN CDKN2C IKBKE FAS ERBB4 EPHB4 SLC34A2 IRF2 RAD21 GSK3B NT5C2 CARD11 RB1 ARAF CBL CDKN2B CRKL PDCD1LG2 IDH1 CHEK2 FGF23 PRDM1 ERG CALR MSH3 RAD51 FGFR4 ERBB2 AR SDHA SOX2 PIK3C2B IDH2 GNAS PIK3CA KDM5A FANCC PPARG MEN1 MCL1 RAD51D TNFRSF14 ETV5 MYB FGF4 KMT2A CD79B AURKA MLH1 MST1R ERCC4 CUL4A AKT2 FBXW7 PARP1 MSH6 JAK2 BCORL1 XRCC2 ASXL1 PDGFRB BTK MDM2 GATA6 CASP8 PAX5 RET CIC CSF1R NF2 NTRK2 SRC PMS2 POLD1
